Paper: PMC12501064 (part 4 of 5)
Gene lists read by software from the paper's tables and supplementary files (Rummagene). Names were converted to human gene symbols, whatever the organism studied; row order is not kept.

Column: 42003_2025_8786_MOESM4_ESM.xlsx-Suppl_Figure_12B-F-Supplementary_Fig_12E
Genes (2059): MEIOC, ARPC2, EXOSC7, VCAN, BLTP1, GAS2L3, NRXN2, MYH14, MGST2, EPHA5, DYSF, SGPL1, LAMA3, RPS28, PPIL1, PTPRM, RAI14, LDLR, RPP30, DCDC1, FBXO16, RYK, SEC13, SMG6, FLNC, TIMP2, SYT1, CELSR2, CALCOCO1, TUT1, PFKP, VPS26A, SPTLC1, XPO1, SLC2A12, PALLD, PDLIM4, PALM2AKAP2, PFN2, RAD1, DNAJA3, SETD1A, CDIPT, PREPL, LIMA1, LRIG1, SMARCA1, RPS5, ANK2, RECQL, PWP2, ADCY2, CNDP2, DDX24, GAB2, TNFRSF10B, STXBP2, ZNF646, TSPAN15, SOX17, CYB5R3, RBMX, AGT, C3, MATCAP2, KCNN4, CARD11, SLC38A2, TACC2, SSBP1, CCAR1, CALU, RPA2, RPS21, HPDL, MECP2, POTEH, KRR1, XRCC5, PTPRF, ADGRA3, PRPF39, FAU, MTDH, TRIP12, PCDHGA2, SLC9A7, CPVL, GJA1, PCBP2, PCSK5, RPS3, GCN1, ASPM, KRIT1, KRT80, PTPN1, PTCD3, CNNM1, TNPO1, MYH9, LTBR, HMCN1, PDCD1LG2, AKAP13, SNX9, KRT14, CAPN1, DIS3, F10, LETM1, RPL23A, AHNAK2, CPAMD8, PSMD7, CDR2, ADRM1, MAN2C1, DCAF13, TOP2A, HIP1, NDUFS1, MUC5AC, SERBP1, SYCP2, GBA2, PTK7, CTTN, KCND1, DSP, COL18A1, RBBP4, TBL3, RPS24, PRPF19, SPTBN1, PPP1R9A, MUC16, RTN4, ZBTB16, MARVELD1, GATA4, POLR2B, SCFD1, ARHGDIA, ANK1, ANKLE1, RAB11B, KIF21B, DOCK10, SF3B1, NRP2, DAGLB, PTBP1, SLC25A6, SPATA31G1, ARF6, PDIA6, ZFC3H1, NHERF2, PRMT5, TUFM, TOP1, RACK1, KRTCAP2, ALDOB, SLC4A3, P4HB, SLITRK1, PDLIM1, ADGRL4, ARF4, PKP2, GAS6, RAD54L, RAD51AP2, AMIGO2, ACTN1, NEO1, ZNF862, COPG1, IL1RAP, USP17L2, SEC61A2, GANAB, PTPRT, ANKRD26, AP3D1, BMPR1A, PLS3, SNW1, NDUFB3, WNT5B, PABPC1, CST7, SPATA32, DPYSL3, E2F7, ADGRL2, NDUFB4, TTN, MAGOHB, PDGFRB, ZNF644, NAA25, SNTA1, CAPZA1, MRPL16, SLC31A1, TNC, PRPF40B, MAP1A, UGCG, NIBAN2, CALM2, CDC5L, C1QBP, CLMP, ZFY, CD151, SLC67A2, DDX17, BUB3, PABPC4, ZC3H12C, CYB5B, IDUA, EFNA5, DNAJC13, WT1, CCDC186, ITGA4, TRAP1, DCHS1, RUVBL2, RCN2, KRT10, CABIN1, HMOX2, PGD, TPM2, SLC26A6, MAP4K4, VTA1, LMNB2, KANK2, KIAA1549, AP3B1, GABRA3, VAT1, DNAJB2, PTX3, PPP4R3B, XAB2, FEN1, KPNA2, TSBP1, SLC25A4, ZNF74, NSF, COL8A1, PES1, KRT77, CLTC, ZSCAN5A, OAT, FFAR3, EIF2S3, PGRMC2, PROCR, BAZ2A, UTP18, LRRK2, CFAP95, IGFBP7, SURF4, ALCAM, SEMA7A, ACTN4, HDAC4, FARSB, FBL, RPS23, PTPN11, PIEZO1, CD44, LEPR, RSF1, TRAK1, GLG1, LOXL1, BICRA, SLC44A1, ADAM10, CCDC149, LRPPRC, NELL1, CREB3, SRI, HNRNPA0, CAPZA2, PCCA, HADHB, RPL10, VASN, SCCPDH, HFE, ANTXR2, TIMM50, SMC2, STEAP1B, TSLIG3B, SPAG17, TYRO3, AP2B1, CMBL, CEMIP, PPP1R12A, ICAM1, SAFB2, ENKD1, FBRSL1, SNRPA1, PFN1, RRAS2, NDUFA10, ASIC1, CCT6A, RAP2A, CDH6, RPL15, EIF4G2, DLC1, PCYT1B, RPN2, TUBA4A, TSPEAR, PSMC2, MPZL1, GPX8, LAMA1, ATAD3C, PSMD2, YWHAQ, RAB5A, LRRC8D, MYL12BP2, NT5DC2, CBR1, SEC24B, MAST3, KRAS, ECI2, DHX15, IMMT, TRIM28, IGSF3, EFNB1, THBS1, LGALS1, PCDH7, SNRNP40, CACNA2D1, KIF21A, SLC24A2, FADS2, NLGN2, HLA-C, NUP155, CLDN12, SEPHS2, AGRN, TCOF1, TRIM24, CRNKL1, RNF224, TP53BP1, HSD17B10, DDX47, ANXA6, CAV2, PGAM5, PYCR1, ANXA11, PRKCA, ITGB3, MAP4K2, EIF3G, SV2A, CHAF1A, EPPK1, NOP58, ZBTB14, XPR1, PDCD6, VPS53, COPE, DSG2, R3HDM4, RGPD1, RNF207, ZC3H14, ERVMER34-1, ATP6V0C, IGSF10, TSPAN14, TC2N, TERF2IP, DISP2, ZZEF1, PLXND1, GDA, SMC3, OLFM4, F3, HEATR1, NAP1L1, AGPAT1, MYL12B, SLC4A4, RAB3B, CSNK2A1, LEKR1, CNN2, TMEM258, AXL, ARHGEF1, MSN, IPO5, ATP2B4, SF3A1, LMNA, CBX3, RPL11, HNRNPC, CLPTM1, ECE1, MEGF9, RANBP1, SUN2, STAU1, FOXP2, CORO1C, BUD31, PTPRB, LASP1, BACE2, MIDEAS, ARID1B, RGPD2, SRPRA, FLNA, EPRS1, LCLAT1, FAR2, TCF4, WFIKKN1, CDC42EP3, FAM234A, GATM, STAC3, PDHA1, WIPI2, CS, PCDHB14, STK10, PLEKHG7, RPL4, UGDH, ARHGAP22, EIF3A, HSPA1L, SPIN3, DDX46, RPL5, FRYL, PACC1, PROS1, VPS26B, MARCKS, CALB1, IPO9, CLPB, STOM, UNK, AP1B1, SCD, CALR, IBA57, HECTD4, EPHB1, SRPRB, PDS5A, MT-CO2, MPND, SLC44A2, ANKRD34B, ZGRF1, PCDHGA11, VCL, RAB6B, SQSTM1, ZNF621, SERPINA1, ATP13A3, SRSF2, SLC38A1, GNL2, C1orf159, NOTCH1, WRN, SLC5A9, STT3B, RPA3, NSA2, INO80B, PXDN, PLOD2, LRPAP1, FLNB, LRRC8C, PDIA3, MTSS2, SFT2D2, STRAP, DDX18, TAP1, RELL1, MPDU1, KRT1, FN1, PLCD3, HEG1, PSIP1, PPFIBP1, SUPT5H, ANKRD17, SNRPD2, CELSR1, MRPL44, CFL1, COIL, MIEF2, CLTA, PTBP3, TARDBP, HSDL1, BIVM-ERCC5, RPS9, OTUD1, LUC7L3, EIF4A1, BTN3A2, RGMB, RPL18, MYO1B, WLS, MET, TUBA1A, PLA2R1, CNST, EXOSC3, EFTUD2, LAMC2, KRT5, COPB2, KPNA3, SLC3A2, IL17RC, MAPK4, DNAJC9, GRM8, ANKRD13D, SLC35G1, SH3BP4, SAMD5, LAMA4, U2AF1, MT-ND6, CAND1, PGAP6, PRKAG1, TNFRSF12A, MRPL15, WDR74, MAP4, SRSF1, EML4, EIF2B5, ATP6V1A, RAB32, OXTR, CLDN18, RTL1, DDX39B, ESYT1, FKBP8, ARL6IP4, KSR1, WFS1, EIF3E, ANTXR1, COPZ1, DET1, SNRPN, STARD13, HSP90AA1, WDR77, CAVIN1, TFG, RBM39, TNS3, ACTL7B, PLCG1, GPR149, HSP90B1, HPCAL1, VIM, DOCK7, PRR14L, NOP2, ANXA5, TECR, GFRA4, BTF3, ZNF821, UBE2N, F13A1, DDR2, OPLAH, SLC46A3, CD46, ATP7A, ACP5, ACAD10, DHX57, SLC5A3, TJP1, ANXA1, USH2A, PCCB, DAP3, SLC10A5, TMEM109, ASB13, RAB10, NDUFS3, LNPEP, STEAP3, PTF1A, CNKSR3, CTSB, RNH1, WDR43, SLFN5, DDX21, SLC25A11, ELAPOR1, ITIH3, PPIA, RAB14, PRDX1, ANGPTL8, CCDC87, RCL1, ZFP57, DHCR24, NHP2, U2SURP, RPS25, HNRNPLL, CBX5, PHIP, GPATCH2L, CLDND1, ACOT9, GOLGA5, FAM110C, CPM, FAM3A, SLC16A2, OR2G6, ALPI, RALY, NPM1, TMEM59L, RPLP2, SLC20A1, ARPC4, TMEM50A, ACTR2, KIDINS220, FBXW7, LANCL2, FNDC3B, SLC7A5, GLIPR1, HEPACAM2, WDR75, C4orf17, G3BP1, WDR6, JUP, C8orf88, IGF2BP3, PPDPF, SLC26A2, WDR33, PCNX3, ZNF441, ACSL4, UGGT1, MCM6, P2RY13, UBA1, VDAC1, NTM, RPL37A, EGFR, FLII, HLA-F, TATDN2, PSMA7, LRP1B, SF3A2, DAZAP1, DDX50, NLRP5, ABCC1, ARHGEF16, ALDOA, STRN, PDE8A, SND1, NT5E, PAPSS2, COQ8A, HNRNPK, ROBO1, PLP2, YLPM1, NRDC, CST8, UCHL1, NCLN, SMARCB1, MIPOL1, PC, ITCH, CADM4, SNX27, CACNA1S, ATP11C, NIF3L1, C1orf210, PLAUR, SHISA9, MCCC2, DNM2, CAPN2, RCC2, SLC12A2, LONP1, BRD9, MVP, PAICS, ZNF638, HMGCS1, CSE1L, SIRPA, FUS, HSD17B12, SON, SCN2A, FGF2, BPNT2, MYH4, DAG1, UTP6, PRELP, NUCLEOLIN, TNFRSF10D, PSPC1, TRIM50, HNRNPD, TGFB2, RPL6, GTF3C2, AKAP8L, ADAM19, CASP8AP2, DUT, TENM4, H3C7, RBFOX2, SORT1, HPX, KIAA1755, MIB1, DNAH11, VIRMA, CMTM6, EAF1, MTCH2, RPS6KA4, ATP2A2, ZCCHC8, ADGRB2, HDLBP, IARS1, SPATA2, MYO7B, JADE2, WASHC2A, THBD, EHBP1, SNRPD3, TGFBR1, NEDD4L, PRAF2, LRP10, FAM171B, COL3A1, NAGK, ANKH, ATP5MF-PTCD1, CRKL, CFLAR, SYPL1, GNAO1, CAPRIN2, FBN3, PPP1CB, CPSF6, HK1, SLC35F2, XRN1, PLCB3, PRDM11, ENPP1, VTN, TMEM143, SLC4A8, ACAT1, ACAA1, GFPT1, SRRM2, SHISA2, EDF1, HNRNPH1, GAS7, SEC61B, MTHFD1, EFNB2, SPAG11B, GSTP1, PAPSS1, TNXB, TRANK1, SRSF6, ZRANB3, NLRP6, NCR3LG1, ADAM12, TRIR, CDC7, RPL3, LRRC8E, IRX1, PRXL2A, CTNNA1, MTCL3, DHX37, RPL9, STOML2, GFM1, CAV1, CRTAP, ATG7, MCAM, SPHK1, FUBP1, RPS12, EIF3I, KHDRBS3, CYTH2, CDS2, DARS1, ABCA13, SLC1A5, TTC7A, PSMC5, GDPD5, PARK7, APMAP, CDC37, RAB11FIP4, FRMD4A, NEDD4, GIGYF2, EEF1E1, MCM3, FIS1, MME, HMGN1, NABP2, SERPINA5, ETHE1, DPYSL2, YEATS2, LTBP1, G6PD, CYFIP1, DDOST, ZNF268, TTLL9, PAWR, SRRM1, PDE6H, MYH10, PREX1, NBEA, MACF1, RBM25, HR, NCSTN, CD99L2, RAB27A, CLCN7, TNNT3, MAST1, F11R, TENM1, STAB1, RFTN1, CAMK2D, ROR2, GIPC1, H2AC19, H1-3, ARF1, PLCB4, RNPEP, PCDH20, PHF6, CD109, BIN2, POT1, KIAA1549L, IL6ST, FAS, BROX, PLEK2, HNRNPM, ZNF207, PLPP3, KRT17, PACSIN3, ANOS1, CUL3, GNG12, CSDE1, SERPINH1, PGAM1, ILK, PLA2G15, SCML2, SRRT, TUBB2B, IER5L, KIRREL1, PCDH9, SEC24A, NCKAP1, SERINC1, FGFRL1, HYOU1, MAGED1, RAI1, NADK, LTBP4, GAR1, PHLPP2, PLEKHA8, MYEF2, SLC28A3, MAPK15, BMPR2, PLEKHG2, HSPB1, DCAF8, ZWINT, AP3B2, PPIE, ALYREF, PLEKHO2, SLC30A10, SRSF7, ESRRB, ELFN2, MRC2, CXADR, POSTN, NID2, PTPRJ, TRHDE, CROCC, SUSD1, IL17RA, SF3B6, SMARCE1, RPL36, ATP5PD, ERO1A, ANKLE2, SIGLEC10, OCLN, SMNDC1, H2AC8, TAX1BP3, XPO7, SCARB1, PSEN1, PLOD1, HNRNPA3, SP100, TXNDC5, BCAS2, SEC24C, INF2, SART1, TRIM69, EP400, RBM17, NVL, AP2A1, RPL38, CKAP5, CDCP1, PMVK, SRP9, DTNB, ADAMTS19, SF1, GPC6, ARMC2, EXOSC2, PRKCG, PSKH2, U2AF2, PCDHGB7, LTBP3, RRS1, NOTCH2, RPS17, ERLIN1, UBAC2, SNU13, EMP3, CAD, F5, MAPKAPK2, PRPF40A, PSMC1, ARCN1, RAD21, MDH2, ACTB, CD274, MUC6, PSMD14, RBM14, HNRNPDL, DDX3X, RGS3, OR6S1, PDIA4, MCM5, B2M, ACTA2, C4A, GOLM2, HTRA1, RASD2, TNS1, EEF1B2, CEP112, CHD4, FGA, RPS26, KRABD3, SMG5, AP1G2, C6, PCDHGB1, SLC29A1, EMG1, CD99, SAMD9L, USP5, RPS27, CAPRIN1, AMER1, SCN10A, PRMT1, DISC1, SFXN5, MN1, RUVBL1, PHGDH, RPS14, ALDH1B1, CTNND1, MAGED2, EIF3D, GALNT2, RPSA, FAM20B, VDAC2, ARPC3, TUBA1C, MTHFD1L, MGST3, HMGB2, THY1, ITGA3, PDK1, CPNE3, SMARCA5, MATR3, HSPA5, RRP7A, EZR, CTCF, OCA2, APLP2, PCNT, SNRPF, IGF2BP2, SNRPG, MAPK8IP2, KRT6A, HSPH1, MYBPC2, TMEM63B, PRPF38A, YBX1, CYP4A22, EIF3B, SLC5A6, SLC39A10, HLA-B, GABBR1, UNC13C, CATSPERQ, CHCHD3, JAM2, CCT7, KHSRP, PLXNC1, TM9SF3, CPT1A, BAG4, PSMD11, APOA2, TUBB6, DNAJA1, ALDH18A1, LRP8, MAPK1IP1L, FRMD5, HNRNPF, CRISP3, COL27A1, ARHGAP44, MYOT, HNRNPU, TMEM248, EPHA3, ZNF408, SLC16A3, CAP1, NAV2, CCT4, MAGEB1, SLC25A3, ZC3HAV1, BOP1, PWWP3B, TCP1, H1-5, LAS1L, MAGOH, PSMC3, APP, ZNF154, HDDC2, ZSWIM6, KCNMA1, RPS6, IWS1, SF3B2, RPL27, TGFB1I1, EIF2S2, KNDC1, HERC4, ETV5, RBM15, UGT3A2, ZNF608, MCCC1, MOB1A, CENPF, RAVER1, STT3A, SORCS1, RAB1B, CCDC69, FAT1, GLUD2, SDC1, MYO1C, RPL35A, BPTF, KRT39, GAA, PDLIM5, SMN2, DNAJA2, CLPP, ARHGEF40, SETD2, TSPOAP1, KRT8, ATP5ME, GTF3C5, MRPL37, SDC4, DR1, SRSF4, MRPL39, MTA2, GLRX5, TSC2, DNAJB11, IMPDH2, AP2M1, FBLN2, CCT3, RPS7, NOP56, VPS51, DNMT1, PLXNA2, HIC1, PPM1G, CHLSN, CCNT1, FBP2, BCL2L14, HDGF, ACADS, TGFBI, FAP, RPL21, USP3, SLC39A14, THOC2, FGFR4, DYNC1H1, SLC19A1, PA2G4, ACTRT1, CCAR2, PODXL, LYST, GTF2H2, TOR1AIP1, ARHGEF17, ADCY1, SEMA3A, BCAS4, TPBG, PPIB, MYL6, ZDHHC21, CALD1, SCARF2, ILF3, PTPRN2, ULBP3, TGM2, TXNDC16, CDH13, FAM171A2, TRIM29, SMAD9, NUDT16L1, RPLP1, OTOF, RAP1B, DLG2, KIF20B, LMO7, ARL1, PLXNA4, IGF1R, MEST, LMOD1, ASPH, WDR46, POLG, FGFR2, ACOT7, ANGPTL3, DDX39A, NIPBL, RPS16, HSD17B13, ATP4A, RRP9, SLC25A20, WDR1, SEMA4C, HNRNPA2B1, VCP, TNFAIP3, DDX27, ACBD3, USP10, MPG, DAXX, EIF4G1, RCOR2, BTN3A3, PCDHGC3, DNASE1L1, BCAM, TPP2, ANXA2, ADAR, ATP11B, ATP8A1, EWSR1, MGAT5B, CFHR3, RGS20, RFC1, TMBIM1, MMAA, JPH4, TTC38, SEZ6L2, SLC25A5, NUDC, PCYOX1, EEF1G, PFKFB2, PGRMC1, MOXD1, ACACA, LMNB1, DDR1, TMEM47, GLI3, USP7, HM13, ATP1A1, GARIN4, USP11, LRRN1, WDR36, DCHS2, DCBLD2, LARS1, SLC16A1, LHFPL2, IFI16, PDHB, NEXN, MINK1, ITGB2, MAPK1, FGB, SRSF9, RPL7, EFNB3, IQGAP1, CNTRL, RPL27A, CAPZB, ZNF770, ITGA7, NUMA1, TOMM22, ZDHHC5, EHD1, NCKIPSD, HNRNPCL1, ERBB2, ATP5F1B, ERP29, P2RX5, RAC2, DHX9, HNRNPH2, MAP1B, DENND5A, RAB2B, ITGA2, ABCB10, DNAH2, FIBIN, TENM3, SLC4A7, SLC6A6, IL18BP, PPP2R1A, TLN1, MLH3, KPNB1, NAPA, NUP153, DNAJB6, SEMA5A, ACLY, KIF5C, CTSD, RPS8, NUP62, HBB, COX4I1, ERLIN2, CD9, ACVR1, FTSJ3, THSD4, PRSS23, SLC4A2, TLN2, YWHAE, PXMP4, CPSF3, TMEM123, MYORG, RANGAP1, PHB2, ITGA11, H2BC3, EXOSC4, LBR, SERPINB8, GREM1, ALB, ACIN1, HNRNPAB, VSIG2, EIF4A3, MRPL11, HSPE1, ATP9B, WDR3, FASN, PRRC2C, SLC16A7, DKC1, CERS2, RPAIN, IGF2R, FST, RBM14-RBM4, EIF2S1, CKM, NCEH1, ATP5F1A, RRP1B, BSG, MZF1, TRMT44, LRRC8A, EHBP1L1, SEC11A, PHLPP1, CASR, LGALS8, FKBP4, PSAPL1, AAK1, ZNF32, SCAF11, ADAM9, ATAD2, FUBP3, LRP6, FAM9B, FLOT2, MSANTD3, FSIP2, METTL25B, CCNB3, ME3, RBMXL2, INPPL1, SNTB2, HSPA9, CTNNB1, PRDX3, RELA, HNRNPA1, GSN, CDV3, PABPC1L2B, GPX3, PSMD3, MTHFD2, RTRAF, KLRC3, PRPF6, DLST, SLC6A9, SYNCRIP, HDAC1, MYL9, PCDH11Y, MYADM, DEPP1, DCAF8L1, GLUD1, BTBD8, INSRR, HIGD2A, OTP, TMEM106B, SYF2, KARS1, RHOA, ZNF354B, RRP1, MAP3K20, CCN2, THRAP3, FXR1, NFIX, GLI1, TAF15, WDR12, ITGA1, ITGB8, PNN, PDCD11, LAYN, CCDC47, EMD, SLC25A24, MXRA8, MACROH2A1, WDR55, ATP5PO, FGFR1, XRCC6, PRPF8, ZNF570, DDC, PON2, RPGRIP1L, SMARCC1, LAMB1, ENO1, ATP8B1, TUBB4B, GPX1, REXO4, RAB3GAP1, GTPBP4, RBM5, INSR, FASTKD2, RPL13, DEK, H1-2, SMARCC2, YWHAZ, EXOC2, MRPL47, NDUFA9, H1-10, COPB1, ATP6V1C1, ADGRE5, EIF6, ZYX, DNAJC27, RPS4X, TRPM6, MACROH2A2, ERCC6, SLC25A16, MAP7D1, LRP1, KRT2, TUBB, XTBD1, PTPRD, ACADVL, DSC3, GPANK1, SELENOO, DCAF1, SEMA3C, SLC9A1, PLIN2, DERL1, NOL11, MYOZ3, RET, SLC2A1, CACUL1, RPL34, UTP4, CNNM3, HMCES, RADX, SLC17A8, DIP2B, PTGFRN, TSLIG3A, EVI2B, ARID5A, KCNA1, ACAN, EIF2B4, ATP5MG, PLXNB1, MMP14, ABCC8, TNIP1, GAPDH, ZNF649, CSPG4, TNIK, COPA, LAMP3, PSMC4, SNRNP200, RAN, ACTBL2, GPD2, DCBLD1, LITAF, ATMIN, RPS11, UBLCP1, LDB1, NGEF, RIMKLB, NCKAP5L, NT5DC1, DDX1, PTPRS, LPCAT2, CSNK2A2, RPS2, HS6ST3, CKAP4, LCMT1, HNRNPH3, ILF2, FBXO47, ATL3, ARHGEF4, HDAC2, RANBP2, ITGA6, BEAN1, TBR1, MCOLN2, HAT1, MPHOSPH10, RPL22, UBB, RPL10A, HLA-A, HADHA, SPTAN1, TIAM2, KCNB1, DCTN2, ACTR3, NPEPPS, SUMO1, MRPS5, BASP1, CREB1, GJD3, ATP6V0A2, RPS15A, UBAP2L, FH, ITIH1, SF3A3, KTN1, ABI3BP, FZD6, PRDX6, LPP, DST, PRDX5, CD47, HNRNPR, CFAP52, SLC35F5, SLC20A2, SEC23A, PCBP1, DAD1, SHROOM4, VDAC3, ATAD3A, TOP2B, SCN1B, FADS1, PARD3, PHB1, YBX2, ANKRD36C, NCAPH, CEMIP2, DDX3Y, HP1BP3, EIF1B, DDX5, QSOX1, RPS27L, SMARCA4, CUTA, MRPS11, HTR4, TM9SF1, TRPC3, ANAPC4, OXSR1, AHNAK, SLC7A2, CNTNAP4, RRBP1, ANO6, EIF3M, SFPQ, SH3GL1, PLXNB2, SEMA3E, NONO, TFRC, POLR2C, FAT3, TAGLN, SDC2, IGSF8, EEF2, MTREX, ITGB5, RELB, HSPD1, BTN3A1, PTPRG, CHERP, TKT, ENO3, SAFB, NPTN, MAPK8IP3, TMX3, COXFA4, DDX42, C1orf141, SLC1A4, SMC1A, HSD17B4, ARL6IP5, TMBIM6, RGS11, KAT2A, FAM120A, UTP15, STEAP2, METTL9, GPR179, PVR, RUNX2, APOB, CCDC110, NOL6, NOP16, ST13, PLXNA1, INKA2, CCT2, NRP1, DBN1, DHFR, SKP1, RPS13, BANF1, TMEM33, CEP170B, NOTCH4, HNRNPL, ALKAL1, PTPRC, SELP, ABCA1, NECTIN2, SRSF3, TNPO2, BAX, COX10, NEB, RPL26, ITGB4, GLYR1, LDHA, P3H4, ARVCF, LRRC4B, RAB8A, PARP1, AKAP12, SCUBE1, ATP5F1C, GPC1, PLOD3, LAT, PSMA4, DLD, EPHB2, ALDH1A3, STARD8, SLC9A6, ATP6V0A1, GGACT, GOLPH3, F2, PCDH18, MYLK, RETN, PTPRK, FBXW10B, IL13RA1, MMP2, SF3B3, MDGA1, EPHA1, CDC42EP1, CCN1, CADM1, ERP44, ATP6AP1, EHD4, FBN1, TMEM132A, PLK1, ZFHX3, HNRNPUL1, ENPP7, TGFB1, RAB1A, PDLIM7, APOA1, SLC22A7, CTPS1, ATXN7L1, AIMP1, MEAK7, ATP1B3, CD276, SFRP1, AGAP2, RTCB, SDCBP, EPHA2, GNL3, NPAT, PTPRE, CARM1, MAP10, COL5A1, PSMD6, PUS10, GLMN, PLEC, RER1, HTR3A, RNPS1, TMEM237, MCMBP, KHDRBS1, SYMPK, H2AZ2, FYN, PODXL2, ANXA7, EIF4H, COG2, SNRPD1, ELAVL1, EPHA4, CRYBG3, SCAMP3, FAT4, COLGALT1, RARS1, ROR1, POLQ, CHD6, RPL31, NECTIN3, ADAMTS20, TOB1, PRKDC, GTF2I, PDCD6IP, GNS, TOP3A, PYCR2, M6PR, PCDH10, RPL13A, USP26, SYNE1, RAB9A, CPD, CCT8, GPR176, EPHB4, CCDC80, BMS1, MKI67, CAPNS1, KRT9, GMPS, CACNA1B, GNAS, ULK2, CDC42BPB, ASXL3, CYP51A1, KRTAP6-2, PEX3, SUZ12, GTF3C3, SMTN, PCDHGB2, SERPINE1, KIF2A, NT5C3B, KRT16, ABHD15, VARS1, CDC50A, VWDE, H2BC5, RSL1D1, PDS5B, SBF1, NUP214, GET3, SP1, EIF3L, PDZD2, DCTN1, HACD3, PKM, SHMT2, EEF1A1, FLOT1, ARFGAP3, RAB7A, RAB18, RPLP0, HSPA1B, TPK1, ITGAV, SNRNP70, TRPM7, PRKCSH, PI4KA, XRN2, ATP6V1H, MYOF, ELOVL5, GPR37, WDR87, CNNM4, CIRBP, SUPT16H, GID8, NDN, EIF3F, COL4A2, SLC12A4, SRSF11, ITGB1, CORO1B, HSPG2, DIP2C, KRT19, PCDHB5, TXNDC12, RPL24, LCP1, SORBS2, HLA-G, API5, SCRIB, PPP1R8, EVPLL, MAT2A, PLEKHG3, EEF1D, RPN1, HSP90AB1, RPL23, CANX, CDH2, RBM47, HKDC1, RCN1, SLIT1, HJURP, SEC16A, BTN2A1, PCDH1, GLRX3, KRT18, NNT, SHC3, ANKRD62, ARSI, CERCAM, H4C11, ATP1B1, ITGA5, ART5, PRDX2, RAD17, DNM1, CDC42, RPS20, PLPP4, SNX14, LANCL1, HSPA8, CPOX, TPM3, TMPO, SLC30A1, DNAH14, SEC61A1
